Paper: PMC4118917
Gene lists read by software from the paper's tables and supplementary files (Rummagene). Names were converted to human gene symbols, whatever the organism studied; row order is not kept.

Column: pone.0103896.s005.docx-0-Gene_Name
Caption: **Table S2**  List of hyper and hypomethylated loci by subtype of breast cancer. SAM, Significance Analysis of Microarrays.(DOCX)  Click here for additional data file
Genes (145): KLF6 C1orf159 EOGT KDELR3 FNDC3B MAPRE3 IRX3 RAP1GAP SLC35E2B FER1L5 NOD2 ZMIZ1 SNX31 CDT1 FXYD7 ABLIM1 DGKD CDC50B PNPLA2 PEDS1 STIM1 CHD5 RRM2 TOLLIP IRX5 BAHCC1 LRIG1 PKD1L1 IGSF9B TNFRSF18 SPATA12 ADAMTS9 PRR14L TCEA3 IRF8 ANXA1 TSHR NAT14 CTSZ MYOF HMGA1 CDCP2 IL18 MAD1L1 OSBPL5 IRS2 NXN PFKFB3 TBX1 VCAN AURKC SLC38A8 FLII PTPN6 FGGY ANKRD11 GREB1 RASAL2 SH3BP5 CD109 CSTA PPM1F DUSP5 INS-IGF2 CDCP1 TBC1D22A NFIC NAXD AKT1 PIK3CG FOSL2 SNX29 SGMS1 CD9 GAS7 CAMK1D LRRFIP1 SELPLG THRA YPEL1 CAMKK1 NMT1 COL6A1 ANXA2 RYR1 NEDD9 ERGIC1 CPE KCNQ1 XXYLT1 BAG3 WBP1L HTRA1 RAB11FIP1 ARHGAP23 PEAK3 SPART SHTN1 BATF DYNC1LI2 FHIP2B CTBP1 SRPX2 NAGK ACOT7 SDK2 SDC1 BRD4 TMEM91 NFIL3 CSK FAM20C SLC38A1 IL17D DHRS4L2 TCF12 EPAS1 HSF4 HOXB3 SLC4A8 TSPAN4 NAALADL2 OR51A2 SSPN PRDM1 POU2AF2 LOC728392 ZHX1 DDAH2 KCNAB2 ARF4 SPATC1 ADGRD1 PITX1 EZR CUX1 NFE2L2 WWOX TNK2 BCL11B WWP2 PRRC2A ALX4 ARHGEF25 TJP3

Column: pone.0103896.s007.docx-0-Gene_Name
Caption: **Table S4**  List of differentially methylated and expressed genes.(DOCX)  Click here for additional data file
Genes (8): MYOF FNDC3B COL6A1 EOGT IRS2 HTRA1 SRPX2 SSPN

Column: pone.0103896.s006.docx-0-Gene_Symbol
Caption: **Table S3**  List of differentially expressed genes.(DOCX)  Click here for additional data file
Genes (78): GPR18 IRAG2 GP1BA BACH2 BANK1 CCN5 MMP3 LRRC17 TNFSF11 MMP1 FOXF1 TP63 RBP4 CR2 TCL1A PPP1R16B FCMR CD36 KRT5 VPREB3 ASPN LRRC15 GRP HTR2B PDGFRL PTN AKR1C2 EPHA3 PTPRD SPOCK1 AK5 MFAP5 OGN MXRA5 LCN2 SPIB EGFL6 C7 DIO2 PLIN1 MME CD19 SELE OMD SPON1 MAL CCN2 LEP FMO1 CCL21 STAP1 ITGBL1 MS4A1 FABP4 DST CD79B WNT2 RIPOR2 KRT17 EPYC CORIN CXCR5 MMP10 CTSK CALML3 ADIPOQ CD22 OXTR PLAT COL11A1 CCDC102B MMP13 KRT14 BLK AKR1C1 MMP2 FST CCL8
